Source: Rummagene, which extracts columns of genes from supplementary tables. Genes are given as human symbols even where the study used another organism, and not in the table's order.

Genes (22): ARNT2 CCN2 CCNA2 CCNE2 CDC7 CUL4B E2F1 EFNA1 FOXM1 GAPDH GINS2 MCM10 MCM3 MCM7 MCM8 PDGFC PDS5A PSMC3 RUNX2 STMN1 THBS1 WDHD1
Column: 10565_2025_10002_MOESM1_ESM.docx-1-Gene

Paper: PMC11850455
